Gene lists read by software from the paper's tables and supplementary files (Rummagene). Names were converted to human gene symbols, whatever the organism studied; row order is not kept.

Genes (6): BRD2, CSF2, EPO, IL1A, LIF, TNF
Column: fendo-09-00815.nxml--Regulators
Caption: expression and the impact of this activation or inhibition on biological functions and diseases (6**4**)  Regulator Effects networks, identified by Ingenuity Pathway Analysis platformFSH↓ELF4↑STAT1TNFIL1ACSF2EPOLIFIFNαIFNγ

Paper: PMC6340924
